Source: Rummagene, which extracts columns of genes from supplementary tables. Genes are given as human symbols even where the study used another organism, and not in the table's order.

Genes (690): SESN2, FHL3, ZNF560, SULT2B1, PGM1, SDCBP2, DLC1, ZNF155, F5, LDB1, CNKSR2, KCNB2, PPARG, GNAS, SATB2, WAC, NRCAM, PHETA1, NLGN4X, LEF1, SNRNP200, FADS2, TNS4, MT-CO2, PTEN, ASAP3, LZTS2, NF1, AKAP3, PRKCB, FRMPD2, DNALI1, RPL6, TNFRSF9, ABCC8, ITPRID1, CHEK2, INTS13, NUSAP1, MLH1, CUX1, TRIM28, ZNF385D, MMP2, PTPRU, FBXL2, GABRA6, GREM1, ZDHHC2, DCC, MCRS1, EVC2, POLD3, PIK3R5, BOLL, VSTM4, BMP4, FOXL2, CDH5, VRTN, EXO1, CYREN, ADAMTS15, TBX1, ERICH1, ACACA, UMPS, GALNT12, OVGP1, ZBTB8B, CCDC93, CSMD3, PARP1, MFF, CFAP77, ZNF624, TCERG1L, SPNS3, PAK6, CNPPD1, H1-4, SFXN1, SMTN, SYNE1, SLC22A9, NAMPT, SACS, KLF5, ADARB2, PRSS1, VPS18, GSTM1, HHIP, ARAP3, FOLH1, APC, CLSTN3, BCAS2, CHD5, AGTPBP1, EVL, CCNB3, ZMIZ1, ADORA3, H1-5, P2RY14, CCND2, MCC, NXN, CDH1, ABCD2, EIF3H, AKR1B10, CD46, MYC, HOXC9, FBXO30, CD226, ARNT, WNK1, RBP3, ABCD3, EFS, CYP2A6, LMO7, SELENOP, ABCC2, JAKMIP2, BIRC5, PCDH11X, RTN4, CABLES1, PDZRN4, EDRF1, RHEB, WNT16, FBXW7, SNX8, ADH1B, MMP11, DPAGT1, ZNF804A, CSF2, SOX17, CHST8, PRKCZ, TSPEAR, SCNN1G, ATP6V1E1, DSCAML1, SPARC, ARHGEF10L, TCF3, TPX2, FEN1, EIF4G1, BRF1, MMP1, POSTN, SLC19A1, DUSP21, DNAH8, TCOF1, MT-CO1, NCDN, CAPN10, CBX5, HIVEP3, TFPI2, TET2, MYO1B, ADCY8, XRCC1, PUS10, ESR2, STARD8, CHD1, CINP, MKRN3, ZFP36L2, TENM1, TCF7L2, PPP1R14A, DEFA4, STK11, BPIFB2, SLCO1A2, RIC3, NME1, GUCY2C, GATA4, CDH7, KCNA10, KLHL27, RASGRF2, CCDC9B, TGM2, CD248, CSRNP3, RASL11A, ZNF442, GSE1, ABCE1, COL4A6, ADAM19, PPM1F, SALL3, CDC14A, SLC29A1, GMCL2, TTLL10, EPHB6, NLRP8, TGFBR1, UGT3A2, C8orf34, ATP11C, RNF182, RCN1, ABCA10, MYOT, WDR49, RRM2, CCDC62, PROM1, PTPRN2, ZNF540, MTDH, CDH22, ALDH2, JPH3, PARP8, SELENBP1, KDM6A, PPP2R1B, FLNC, BCL2, SLC66A2, SLC22A15, MTHFR, FAT1, HTR3C, P2RX7, DNASE1L3, GFI1B, SORL1, MKI67, CCAR1, ZNF217, SIGLEC7, ABCB6, BOC, EDA, CBFA2T3, HRH1, IFNA1, IRS4, CYB5D2, RNPEPL1, BMP2, TYMS, KRT20, TUBB2A, OTOP2, LRP2, DCLK1, ZNF471, IQUB, ST8SIA4, PRKCE, SMAD7, TP53, IGFBP3, CORO1B, NID1, DCHS1, ABCC3, AKAP9, SFRP2, ATG5, ZNF292, SKIC2, MTHFD1L, ZNHIT6, LAMB3, TMEM238L, BMP6, NME2, EFEMP1, MCF2L2, RPAP1, CENPH, LIG1, CNTN4, ERGIC3, ABCC1, ARFGEF1, CABYR, RELCH, ZKSCAN3, CLSTN2, GLI3, BCL11B, SLC1A7, FZD4, ZNF232, GNB4, EP300, POLD1, SHANK1, ISLR, TNF, DACT1, RARB, ACTL9, FGFR3, EPHA3, ATP7B, LPIN1, OBSCN, CHL1, CTNNB1, EPHA1, CACNB1, KMT2C, AMDHD2, MAP1B, SNRPB2, NPAP1, HOXD1, GRID1, HTR5A, GGH, PMS2, MUTYH, KDF1, RASAL2, CAMSAP2, KCNH4, OMA1, TMEM164, FLCN, LRRC4, GRID2, PYCARD, LIG3, ANP32A, CCND1, ZNHIT1, EYA4, MMRN2, KCNQ5, SLC33A1, TNFSF13, CAD, ODAM, ANAPC4, PKHD1, ABCA1, KL, ABCC4, TYMP, LAMA1, AMER2, SLCO1B3, DHRS2, COL7A1, TGFB1, SMAD9, TP63, NR4A2, ARID1A, ABCG1, PIGO, PPM1E, ERCC6, ABCA5, KLF2, MLH3, HDC, NFATC1, SLC12A5, ABCA12, GHRHR, ANK2, ABCB11, MAP2, ACSL4, SCN3B, LPAR1, UNC13B, MCM3AP, ERI2, ABCC5, ZNF432, TOMM40L, QKI, CACNB2, LAS1L, C12orf76, CD9, TRAF3IP3, SPTBN2, TLR9, BMPR1A, MTRR, GRIN2A, PDGFD, DMD, TIAM1, ZDHHC7, RASSF2, TXNRD1, PER1, ACSL5, TGFBR2, AXIN2, CD93, MSH2, RET, SLCO2A1, NDUFA1, MLF2, VPS13A, PANK4, RAB5C, CSNK1A1L, GRIK3, SETBP1, PEG3, STAM, PDILT, CORO2B, TLR4, WIF1, VWA2, IGF2, ODC1, HAT1, GALNS, FCN1, DLG3, GUCY1A2, NQO1, LGR6, ADAMTS18, FN1, MYLK3, OLFM2, EXOC4, MFN1, RHPN2, CPO, NODAL, GNB5, IGSF21, MPO, PLPPR2, NTHL1, AMACR, MT-CYB, HOXD9, DONSON, STRAP, ABCC6, FERD3L, SPAG17, ZNF43, PTPRT, BUB1B, NDST3, SRC, ABCA9, ABCA6, SMAD3, RAB38, GPR87, CNTN1, UQCRC2, LAMC1, FOXH1, TRPM7, DPYD, NRAS, PAX8, SH3TC1, SFRP5, SLC11A2, ABCA3, TSKS, PTPRD, UHRF2, OSBP, ATAD1, FADS1, SF3A1, ABCA8, PAIP2, DPEP1, PBX4, CPE, ARHGEF1, PROS1, HK3, PRPS1, CXCL8, OR1E2, CTSH, IFNA2, SRSF6, SLC44A4, SCG5, ERCC2, RUNX1T1, CTNND2, PPOX, GABPB1, AKAP12, DIP2C, HAPLN1, ABCD4, LRP1, KRT73, DSEL, SCNN1B, ABCB4, CYP1A2, PAN2, CD109, POLE, BRINP1, APOB, ICAM5, LY96, PRG2, JAKMIP1, SFRP1, CPAMD8, CFTR, PCSK2, SOD2, KCND3, PZP, MS4A5, PIK3CA, KRTAP10-8, FBN2, PMM2, ZSCAN5A, RALGDS, DDIT3, TNFSF10, KDM2A, CATSPERT, LMNB2, UNG, ADAMTSL3, ADAM29, NCR1, DHFR, TBX22, SMAD2, CSE1L, PKNOX1, LGR5, KALRN, LRRC47, LONRF2, ZMYM4, DNAH3, PTPRS, AKT1, IL6ST, WRN, SERPINB5, EML2, FSTL5, ZEB2, GSTM3, CAPN6, VTI1A, FCN2, ABCA13, DSTN, MAF, NELL1, AMTN, BRAF, RNF43, GAPDH, NCAPG, ACAP1, IDH1, TFRC, NPBWR2, PDGFRL, FAM110B, HR, COL3A1, ZNF569, GATA5, SPACA7, SETD4, MT-ND4L, ABCB1, GPNMB, PEX5L, TK1, GRM1, ZNF572, ETAA1, BUB1, SDF4, APC2, CDKL5, TCN2, FPGS, SYT9, PHIP, LIFR, PRKD1, PREX2, ELOA2, RBM10, ABCA4, KRAS, EPHA7, YAP1, CALCOCO2, CYP1B1, WNT8B, KDR, AKAP6, CDO1, PTGS2, CUBN, SMAD4, TMEM140, ZSCAN16, AMPD1, TTLL3, H2BC14, FBLN2, CALR, MSH6, NEURL1, ACIN1, CASP8, GTF2B, DMKN, PQBP1, ACKR3, NTNG1, PRIMA1, TNNI3K, ING4, DPYSL2, DMRTA1, ZZZ3, CD300E, XAF1, ALDH1L1, B4GALNT2, ABCB10, PSMC5, GDAP1L1, AURKA, NT5C, ETV1, ABCG2, ABCB5, ZNF480, CTBP1, CACUL1, LRRC3B, RPS6KB1, HPS3, EGFR, TLR2, NR3C2, ADORA1, GJD4, FANCG, TFEC, STK32C, GPX4, SFRP4, PSMA2, TFG, ETFDH
Column: mmc5.xlsx-C0009402-node2_symbol
Caption: Supplementary material

Genes (96): PLAU, RAP1GAP, BRCA2, BCAR1, TNFSF10, FOXP1, BCL2L1, ANXA10, CD24, TERT, ABO, IFNA5, PTGS2, KLF5, SMAD4, SYCP1, MAP2K4, MMP9, TYMP, CNR1, IFNA2, TSC2, CXCL8, CFLAR, CLPTM1, EPCAM, AKT2, SST, MEN1, SLC29A1, CTNNB1, TP53, TNFRSF10B, IFNA1, SUGCT, STK11, PTHLH, EP300, NR4A1, IL24, TGM2, PDX1, PALLD, TGFB1, KRAS, SSTR2, BRCA1, MSLN, AHR, SSTR3, AXL, SPINK1, FXYD3, BAP1, DAXX, GADD45A, APC, GAGE1, MYC, CDKN2A, SSTR1, RBBP8, TYMS, TNF, ATM, PPARG, FGF13, WT1, MMP2, KDR, NRP1, ETAA1, NFKBIA, STAT3, CD44, PTCH1, PALB2, HIF1A, CDH1, ATRX, RABL3, LDHA, PTEN, DPYD, CNR2, CCL20, RB1, LY6E, TFPI2, EGFR, NR5A2, EFEMP1, TP63, RNF43, VEGFB, ZNRF3
Column: mmc5.xlsx-C0030297-node2_id
Caption: Supplementary material

Genes (97): EFEMP1, KDR, VEGFB, PDX1, SUGCT, MMP2, CLPTM1, PTGS2, BCAR1, LY6E, TNF, KRAS, RAP1GAP, PALLD, NFKBIA, ATM, CD44, EP300, EGFR, MMP9, SYCP1, CTNNB1, TP63, ATRX, CXCL8, TNFSF10, MEN1, ANXA10, GAGE1, APC, BCL2L1, HIF1A, PALB2, TYMP, STK11, NRP1, CDH1, CNR1, MYC, SSTR2, PPARG, TERT, MSLN, ABO, FGF13, CFLAR, TYMS, SPINK1, WT1, LDHA, AXL, MAP2K4, ZNRF3, BAP1, BRCA1, IFNA2, RNF43, TFPI2, BRCA2, SLC29A1, TSC2, TNFRSF10B, SSTR1, NR4A1, KLF5, PLAU, SST, SMAD4, CD24, DAXX, FXYD3, ETAA1, TGFB1, STAT3, CDKN2A, PTCH1, SOD2, GADD45A, SSTR3, IFNA5, NR5A2, PTEN, EPCAM, CCL20, TP53, PTHLH, TGM2, AHR, IFNA1, RB1, FOXP1, RABL3, AKT2, RBBP8, IL24, CNR2, DPYD
Column: mmc5.xlsx-C0030297-node2_symbol
Caption: Supplementary material

Genes (606): MYH14, KEAP1, TCEAL7, LAMC1, GCNT1, ZBTB7A, PSMC3IP, TNFRSF21, GSK3B, ETV1, ZBED1, SLC31A1, RFX6, PRKDC, PDP1, CYP11B2, PPFIBP2, NQO1, CHD7, ALOX5, PTRH2, UCK2, TJP3, TST, TBL1XR1, TOM1L1, CASZ1, MATN4, ZNF292, CDK12, ASZ1, TPD52, HMOX1, CLDN7, RXRA, SPEN, SURF4, B4GALT4, TLR5, HPGD, RAG1, KLK2, GRB7, HNF1B, EWSR1, MBD1, RNASE4, MED12, ABR, RAD23B, FAF2, ZFP36L2, PSCA, RNF31, EPS8L3, KMT2A, ANXA1, TGFA, DIABLO, PRKCZ, LIFR, AOX1, HSD3B2, CAMKK2, AHR, PIK3CB, RPS19, EGR1, MAP3K7, ABO, ACE, SERINC3, MLH1, SLC26A4, VAV3, SSR2, ELAC2, POLK, ERBB3, UGT2B15, LDAH, LITAF, NPPA, GSTP1, CRYL1, DEFB1, GSTCD, GSTA1, FOXO1, PIK3CA, MSR1, IVNS1ABP, CTSB, TCN2, TXNDC5, JAK2, SSX2, AKR1C3, CASP9, ROBO1, SPATA18, CLU, KDM6A, SRD5A1, NKX3-1, SMARCA1, LPAR1, CREG1, DAB2IP, ADAM9, CYP3A4, NOL8, ABCC4, HOXB9, RGMB, PGRMC1, ATP7B, PAWR, FOLH1, MYBBP1A, BAZ2A, USP28, IL1RN, ST14, MC2R, FOXC1, TNFSF10, NDST2, SAMD9, SSBP2, STAB2, NAT1, CLPTM1L, APEX1, CLDN9, NOS3, BMPR1B, H4C8, CCHCR1, NAT2, CCND1, HPN, EPHX1, CHD6, SULT1A1, PIGP, FGF10, CHD1, ERP29, PTPRK, XPO1, FOXP4, B2M, NUCB2, CYP19A1, PRDX2, HMGB2, MIF, TRAF1, LPL, PODXL, HRAS, IL18, COL15A1, RNF43, DAG1, KMT2C, LEP, TRPM4, ROBO2, ITSN1, HNRNPH1, PPP3CA, AHCYL2, ITGB3, PIK3R1, BNIP3, LDHB, NCOA1, GNG5, PTHLH, PDS5A, TYMS, HDAC6, ARID4A, RPL10, VEGFA, SULT2A1, PARP1, EIF3H, PRRX1, AKT1, HSD17B3, PTPRC, CDC27, RLN2, MUC4, KRAS, CTSD, MACIR, CREB3L4, TAF1L, HIF1A, MMP13, AMACR, SESN3, SLC7A1, SELENOP, EHHADH, MME, FBXO44, MPO, CENPF, LMTK2, ZMYM3, MAPK3, UCP3, GRPR, PPL, SIL1, AURKA, MDM2, ACSL4, FBLN1, GJA1, GSTK1, RALBP1, GREB1, FASLG, NAGLU, OLFM1, IGF2R, ACSM3, PIK3CD, ANXA3, PARD3, TPP1, CCND2, JUP, PPP2R2A, USO1, JADE2, RUNX1, ANTXR2, MTHFR, IRS1, CBX1, RPL12, NGFR, P4HB, RRAS, PRSS8, IGFBP7, VIP, CTNNB1, IL17RC, NECTIN2, GUCD1, IL10, TOP2A, RNASEL, PDE4D, LCE2B, GSTM1, SPOCK1, AR, BRAF, ENPP5, CALR, HOXD3, WAC, SLC39A1, PVR, CST6, ETV5, DDR1, TMPRSS2, BGLAP, PTEN, SLC5A5, PON1, STEAP4, ITPR1, CXCL12, EAF2, NAGK, EMP3, ERBB2, CNN3, ABCG5, CBR1, MT2A, M6PR, SLC12A2, DNAJC3, PKP3, CAV1, BRCA1, TMF1, TAP1, PALB2, BRPF1, ALOXE3, JAK1, EFEMP2, ZBTB16, GOLGA4, CYP17A1, CAV2, PRKACB, CALCA, HMGN5, TBXAS1, MXI1, PAQR4, SMARCAD1, CYP3A43, NOX3, KLF15, AGR2, EHF, MTAP, CCNH, LRP2, DEGS1, NCOA7, APC, EI24, ARID1A, DNMT3B, PATJ, NIPAL3, IL6ST, CELF2, IL6, TMOD1, ARL6IP1, APPL2, CTBP2, MET, NDRG1, TBC1D2, IL17RD, RLIM, BAX, EZR, CYP2C19, EHBP1, EGFR, PHGDH, CYP1B1, WNT4, TET2, IGFBP3, ALAD, KLF6, SP5, TMEFF2, BCAR1, IL16, LAMB2, RPL11, COL5A1, HSP90B1, CX3CL1, HBG2, NFIC, ZFHX3, SERPINA3, TMSB4X, MAP3K1, WASF3, CYP2E1, MMP9, CPNE3, CYP2A6, PLEK2, SERPINB10, SPINK1, PML, NFE2L2, CLIC4, CHST14, CAPNS1, STMN1, BRCA2, VPS52, PDHA1, DCXR, MBD2, SLC22A3, NDST4, U2AF1, PYHIN1, ZIC2, SERPINE1, ARID2, PCDH11Y, KLK3, LRP1B, VDR, CRYAB, HERPUD1, VIM, DNAJC10, KAT6A, STAT3, SLC4A2, NCOR1, DNASE1L2, CDKN1A, HBG1, KLK5, ICAM1, ETV3, RNF130, EIF2AK2, PGAM2, GNMT, CXCL8, SPINK5, ACHE, NR3C1, MSH3, FOXA3, ZNF160, TXNRD2, UXT, CSRP1, BMP7, CHD3, SELENOS, HSD17B1, PENK, BIRC5, ADI1, PITX3, TPD52L1, DCAF6, MYC, SPON2, TGFBR2, CYP2C18, PDZK1, PTGS2, IL2, ESR2, IRAK4, AKAP13, BAD, ID3, NCOA2, CIZ1, SENP6, PLAU, ADAM28, KDELR1, GALNT3, CDH13, SULT2B1, IL24, ERP44, XRCC1, CDH12, ASH1L, PDIA3, TTC9C, GSTO1, CHEK2, IL27, BRD4, ACRBP, CYP1A1, COL5A3, IGFBP6, ZFAND5, REC8, TERT, PMS1, TIMP4, BAP1, LZTS1, CNOT3, PRNP, ERCC2, HAO1, STARD3, CDK2AP2, RFK, ATF3, AAAS, CYP3A5, ERG, JAZF1, ATR, SOX2, TLR4, GADD45A, ONECUT2, BCAS1, INTS4, TNFRSF10A, NRP1, ARHGEF5, DNMT1, USP7, GDF15, ERF, EMP1, SDF2L1, TP53, INS, UMPS, DHDH, ZBTB20, ITSN2, BCL2, AZGP1, COMT, VCP, IDH1, JMJD6, PCDH8, UNC13D, MYCL, RASD1, FOXA1, EPHB2, MBTPS1, HOXB13, CDKN1B, ATM, PIK3R2, SIRT1, CD9, NPR3, H2BC8, MGA, TGFB1, EPCAM, GRHPR, SHBG, CUL3, CREBBP, ALDH1A2, SERPINF1, CDH1, ETV4, WNT10B, HSP90AB1, MAD1L1, RB1, KMT2D, NBN, SPOP, STARD10, GPX3, FBLN5, ESR1, SRD5A2, TPT1, ADRB2, DHX30, RPN2, UGT2B17, RPRD2, IGSF5, ATAD3A, TLR6, RAB4B, PDZK1IP1, PLAUR, SULT1E1, GHR, TIRAP, FGFR4, MSMB, HSD3B1, PAX6, THYN1, GGT1, CST1, IGF1, FHIT, TPBG, FGF2, CYP7B1, SETD2, PPARA, EZH2, CLDN3, NCOA3, ANXA4, TCP1, ARG2, EIF3A, ALOX12B, GSTM3, CD276, ADAMTS8, OGG1, EGF, HSPA1A, SETDB1, SF3B1, TBX3
Column: mmc5.xlsx-C0376358-node2_id
Caption: Supplementary material

Genes (609): CHD6, CDH13, RASD1, CTSB, TMPRSS2, SAMD9, NCOA7, ADRB2, NIPAL3, SURF4, LDHB, PDZK1, LZTS1, MBTPS1, NFE2L2, HBG2, GSK3B, PPFIBP2, TPT1, DDR1, TBXAS1, EGFR, DCAF6, MDM2, IL16, ITPR1, ZBTB7A, SP5, PIK3CA, COL5A3, SERINC3, ABCC4, TMOD1, MSR1, PIK3R2, PTRH2, TOP2A, MC2R, JADE2, GOLGA4, CPNE3, TRPM4, HAO1, TGFBR2, PTHLH, CX3CL1, INTS4, GSTP1, RALBP1, PTPRC, NOL8, PGAM2, AGR2, P4HB, MUC4, H4C8, B2M, CD276, BRD4, GSTM3, JAK1, ALOX5, FAF2, ADAM9, GSTA1, ERP44, FHIT, SULT2B1, NAGK, ERF, TNFSF10, PIK3CB, KLK3, AMACR, SPOCK1, TNFRSF10A, PRKACB, TBX3, ACHE, HSP90B1, RRAS, CRYAB, BRCA2, PYHIN1, IGF2R, ETV4, CUL3, CDH1, CXCL8, PML, TNFRSF21, PPARA, JAZF1, IL27, IDH1, RNF43, TJP3, MBD2, GSTK1, DHDH, SERPINB10, TBL1XR1, AKAP13, U2AF1, CAV1, KDELR1, ANTXR2, KMT2C, TTC9C, PTEN, ERCC2, IL10, SLC31A1, EPHB2, CLPTM1L, NAGLU, IL2, TGFA, KLK2, HBG1, PDS5A, NDST2, ST14, SSX2, EAF2, SLC5A5, ATAD3A, PLAU, EWSR1, CHEK2, AHCYL2, CASZ1, TPP1, EPS8L3, IGFBP6, DAB2IP, SPINK5, DNMT3B, IRS1, MYCL, PARP1, SULT1A1, CAV2, AKT1, ITSN2, HPGD, TMF1, LCE2B, EHBP1, DIABLO, BCL2, HSD3B1, EHHADH, PON1, IL6, LIFR, RNASE4, SLC26A4, ASH1L, FOXP4, KAT6A, FGFR4, COMT, CCNH, RPRD2, TGFB1, EPCAM, CTNNB1, RNF130, FBLN1, ADAMTS8, CBX1, GJA1, EFEMP2, VPS52, ETV1, APPL2, ESR2, ADAM28, ELAC2, PTGS2, NGFR, RAD23B, MYH14, ADI1, IGFBP7, IL18, IGF1, PPP3CA, FOXC1, TYMS, CLDN9, SETD2, ZBTB20, XRCC1, POLK, CASP9, CREG1, MYC, CYP2C19, GHR, PKP3, NRP1, EMP3, CDK12, PIK3CD, HNF1B, AKR1C3, SF3B1, LPAR1, CHST14, GCNT1, UGT2B17, SPOP, PRKCZ, MATN4, GGT1, HRAS, SULT1E1, CAPNS1, CYP19A1, SPON2, ARG2, PAK6, VEGFA, PRNP, PHGDH, HIF1A, RLIM, TP53, EZH2, CYP3A43, ANXA4, CIZ1, CNOT3, TLR6, CDC27, BIRC5, ARHGEF5, SERPINF1, AAAS, NDRG1, MGA, CYP3A4, OLFM1, DNMT1, SMARCA1, KMT2D, PTPRK, JMJD6, RUNX1, GSTCD, XPO1, ETV3, ARL6IP1, ATM, CXCL12, MLH1, WAC, B4GALT4, MACIR, PDZK1IP1, DEGS1, CLIC4, PATJ, PLAUR, MBD1, CYP2E1, HDAC6, PRRX1, NCOR1, NFIC, GPX3, ZFHX3, BNIP3, PAWR, COL15A1, CYP17A1, SPINK1, RB1, PODXL, TST, TET2, ANXA1, SIRT1, BGLAP, DNAJC10, FASLG, FBXO44, MAPK3, BAP1, TCN2, GRB7, PIK3R1, KLK5, CREB3L4, ACSM3, ID3, ACSL4, RGMB, SOX2, SDF2L1, PALB2, DEFB1, CREBBP, ZFAND5, REC8, ERBB2, SIL1, PDE4D, MTAP, RLN2, ZNF292, ENPP5, PCDH8, CLU, RAB4B, NBN, IL1RN, KRAS, PLEK2, PITX3, CTBP2, IGFBP3, BCAR1, WNT4, STMN1, CDKN1B, CYP1A1, GSTT1, PRKDC, SHBG, AOX1, EIF3A, NOX3, LEP, CYP2C18, SLC22A3, JAK2, EI24, NUCB2, LRP1B, CYP11B2, MXI1, IL17RD, SRD5A1, TMEFF2, BRPF1, HSD17B1, CALR, CYP2A6, TAF1L, CBR1, BAD, LAMB2, CST1, APC, MET, PMS1, PDHA1, BCAS1, VAV3, RAG1, BRCA1, TIMP4, TBC1D2, CAMKK2, APEX1, VIM, SELENOP, HOXD3, NPPA, MYBBP1A, CELF2, HSP90AB1, HSD17B3, TERT, FOXO1, CENPF, BMPR1B, TCP1, TMSB4X, GREB1, ANXA3, ZBED1, RFK, MED12, MME, SSR2, GRHPR, CYP7B1, NCOA1, MSH3, FOXA1, VIP, TLR4, GALNT3, ALDH1A2, KLF6, PENK, ZFP36L2, RNASEL, UCP3, MMP9, CDKN1A, DHX30, ARID4A, CTSD, DNAJC3, IVNS1ABP, STAT3, CDH12, SPEN, CLDN7, ERBB3, STAB2, NCOA2, EPHX1, NOS3, TXNRD2, SERPINA3, BAX, ATF3, HOXB13, CYP3A5, EIF3H, ETV5, CNN3, GRPR, SPATA18, DNASE1L2, LITAF, NAT2, IRAK4, CCND1, TLR5, PDP1, MPO, EZR, EGR1, NR3C1, PSCA, EMP1, BMP7, FOLH1, ERG, RPN2, SULT2A1, CALCA, SLC7A1, PVR, MAP3K1, THYN1, LRP2, SESN3, SELENOS, LPL, SLC4A2, HPN, CCND2, IL24, CYP1B1, TAP1, PIGP, HMOX1, FGF10, MSMB, MMP13, LMTK2, KLF15, NECTIN2, RNF31, NPR3, PRDX2, ZBTB16, ICAM1, KMT2A, NDST4, RPS19, HSPA1A, INS, NCOA3, UCK2, M6PR, CHD1, STARD3, TPBG, MTHFR, ERP29, MIF, CCHCR1, LDAH, ALOX12B, CDK2AP2, NKX3-1, NQO1, ITSN1, RPL10, HNRNPH1, CSRP1, GSTO1, PRSS8, MAD1L1, LAMC1, OGG1, PARD3, ABO, USP28, UNC13D, UGT2B15, IL17RC, H2BC8, CLDN3, FBLN5, ARID2, KDM6A, RPL11, ACE, ATP7B, BAZ2A, SRD5A2, PAX6, TRAF1, SMARCAD1, CHD7, CD9, VCP, TIRAP, CHD3, FGF2, AURKA, HERPUD1, DCXR, PCDH11Y, ALAD, PAQR4, HMGN5, PDIA3, RXRA, STEAP4, USO1, ABR, ZMYM3, ROBO1, ACRBP, SOD2, GNG5, ALOXE3, EHF, PPP2R2A, ROBO2, GADD45A, DAG1, KEAP1, BRAF, SLC39A1, HOXB9, UMPS, IL6ST, TPD52, CST6, HSD3B2, SSBP2, HMGB2, PSMC3IP, PPL, PGRMC1, COL5A1, GNMT, EIF2AK2, NAT1, ARID1A, JUP, SENP6, FOXA3, TXNDC5, GUCD1, TOM1L1, WASF3, SETDB1, RFX6, SLC12A2, ZIC2, TCEAL7, TPD52L1, ATR, USP7, STARD10, RPL12, ITGB3, AHR, MAP3K7, AR, ESR1, IGSF5, SERPINE1, VDR, ZNF160, ONECUT2, EGF, UXT, ABCG5, GDF15, AZGP1, ASZ1, WNT10B, GSTM1, CRYL1, MT2A
Column: mmc5.xlsx-C0376358-node2_symbol
Caption: Supplementary material

Genes (9): HMGA1, BAP1, CDKN1B, KRAS, SMAD3, PROM1, HOXB9, INHBA, CSF3
Column: mmc5.xlsx-C0042138-node2_id; mmc5.xlsx-C0042138-node2_symbol
Caption: Supplementary material

Genes (144): MTOR, BAP1, PRR13, MMP1, PPIA, NQO1, FASLG, PRAME, PYCARD, LGALS1, CDH13, PTHLH, ROS1, MS4A1, NRAS, DAPK1, MACIR, MET, HIF1A, GRIK2, ERBB2, GSTP1, NKX2-1, ZNF462, PHLDA2, MAP2K1, RRAD, LRRC59, KRAS, SYP, RRM1, MYC, ITGB4, PRDX1, NDRG1, CXCL8, EGFR, AKT1, CD74, PHGDH, TP53, PIK3CA, IL10, CAT, DUSP3, OSMR, CCNH, OXTR, GSTM2, SLC34A2, E2F7, RECK, PSAT1, RBM7, VEGFA, FGFR2, AKR1C1, NEK2, STK11, RB1, CARD18, TP53BP1, SOX2, E2F6, CERT1, TGFA, MMP11, SDC4, CYP2E1, CHFR, XPC, BIRC5, LAMC2, ERCC1, CSF3, E2F3, SELENOS, MAP2K2, FOXO3, DEUP1, APC, GCLC, ENO1, PTEN, AXL, CA9, E2F2, FGF9, TRMT11, E2F1, KDR, MT3, MMP9, ERGIC3, PXN, RHEB, CLPTM1L, ITGB1, KIT, CD9, IL6R, ADAMTS1, NFE2L2, TERT, EML4, FHIT, MDM2, SMARCA4, UCHL1, NOTCH3, TMEM135, KEAP1, SHMT2, FOXM1, STAT3, PGAM1, CDKN2A, CASP8, RASSF1, ABCB1, ATF3, ENO2, KIF5B, CORO1C, AKT2, GIPR, NNAT, E2F5, E2F8, RET, PLBD1, BRAF, AVEN, FGFR1, HES1, KDM1A, RAF1, NCOA3, COL7A1, ALK, AREG, CST6, CHGA, CYLD
Column: mmc5.xlsx-C0007131-node2_id
Caption: Supplementary material

Genes (145): CA9, MMP1, CST6, MMP11, E2F5, PLBD1, SOX2, TRMT11, ITGB4, KIF5B, DUSP3, TERT, E2F2, NEK2, PHGDH, RAF1, FGFR2, NDRG1, SLC34A2, RB1, NRAS, KEAP1, NCOA3, CYP2E1, RASSF1, STAT3, CCNH, E2F7, RRM1, PSAT1, BIRC5, RRAD, PRAME, FHIT, UCHL1, SMARCA4, AKT1, RECK, MT3, ERBB2, GSTP1, PTEN, NOTCH3, EML4, GSTM2, PYCARD, PRR13, PGAM1, BRAF, EGFR, MMP9, CD74, NQO1, AXL, AVEN, CLPTM1L, E2F8, FOXO3, CAT, COL7A1, KRAS, CXCL8, ENO1, ABCB1, CHFR, AREG, ATF3, CASP8, LAMC2, DEUP1, E2F6, CDKN2A, FASLG, ENO2, TP53BP1, MET, MAP2K2, NNAT, LRRC59, STK11, FGFR1, PPIA, SOD2, HIF1A, SELENOS, E2F3, CARD18, TP53, KIT, AKR1C1, CERT1, OXTR, MYC, RHEB, TMEM135, SHMT2, PHLDA2, NFE2L2, SDC4, CYLD, MTOR, PRDX1, ERCC1, LGALS1, CHGA, CDH13, XPC, KDR, E2F1, NKX2-1, PIK3CA, MAP2K1, PXN, ROS1, CORO1C, GIPR, MACIR, APC, PTHLH, ADAMTS1, KDM1A, MS4A1, FOXM1, ZNF462, GRIK2, OSMR, ITGB1, DAPK1, RET, TGFA, SYP, MDM2, CD9, FGF9, HES1, BAP1, RBM7, VEGFA, ALK, IL10, ERGIC3, IL6R, GCLC, CSF3, AKT2
Column: mmc5.xlsx-C0007131-node2_symbol
Caption: Supplementary material

Paper: PMC9984461 (part 2 of 2)
